Paper: PMC12790736 (part 4 of 4)
Source: Rummagene, which extracts columns of genes from supplementary tables. Genes are given as human symbols even where the study used another organism, and not in the table's order.

Column: mmc3.pdf-109-Unnamed_2
Genes (5): YOD1, JUN, FOS, MYOG, MYC
